Paper: PMC7756112
Source: Rummagene, which extracts columns of genes from supplementary tables. Genes are given as human symbols even where the study used another organism, and not in the table's order.

Column: Table_1.docx-0-Antigen
Caption: this purpose, we employed the monoclonal antibodies (BD Biosciences, San Jose, CA) reported in **Supplementary Table 1**  Click here for additional data file
Genes (8): CCR6, CCR7, CD38, CD4, CD8A, CXCR3, IL7R, NCAM1
